Paper: PMC9508183
Source: Rummagene, which extracts columns of genes from supplementary tables. Genes are given as human symbols even where the study used another organism, and not in the table's order.

Column: 41423_2022_904_MOESM2_ESM.docx-0-Antigens
Caption: using FlowJo software (Treeland, Ashland OR). All antibodies used are listed in Supplementary Table **S2**  Table S2
Genes (9): CD19 CD4 CD80 CXCR5 FAS FOXP3 IL17A MRC1 PTPRC
